Paper: PMC6753386
Gene lists read by software from the paper's tables and supplementary files (Rummagene). Names were converted to human gene symbols, whatever the organism studied; row order is not kept.

Column: fphar-10-01019.nxml--RNases
Caption: has appeared expanding the supervisory function of exogenous ribonucleases in the RNA world ( **Tables 1**)  Endogenous RNases and other proteins with ribonuclease activity participating in maintenance of normal RNA homeostasis of eukaryotic cellsCNOT3CNOT7PARNXRN1XRN2RNase LIRE1αPMR1ANGG3BP1APE1FEN1DroshaDicerAgo2
Genes (10): XRN2 CNOT3 CNOT7 DICER1 APEX1 ANG XRN1 FEN1 G3BP1 PARN
